Paper: PMC3534110
Source: Rummagene, which extracts columns of genes from supplementary tables. Genes are given as human symbols even where the study used another organism, and not in the table's order.

Column: pone.0053027.s008.doc-0-Table_S3
Caption: microchromosomal genes in chicken using EST clones of X. laevis (Figure 1I–L, Figure 4, **Table S3**)  List of 140 genes that were localized to chromosomes of X. tropicalis. (DOC)  Click here for additional data file
Genes (129): CTNNB1, KARS1, RACGAP1, YWHAZ, METAP2, EPB41, ZW10, CEPT1, APC, EFTUD2, NDC1, ACAD8, APCDD1, SRSF6, CCT5, DDOST, SLC20A1, ZEB2, SERPINH1, PGAM1, SF3B1, ZFR, WLS, NOMO3, MTRF1, SERPINB6, PDCD5, SGCD, NARF, TAF8, LARP4, NF2, GOT1, CCT6A, FN1, NDUFS1, AMOTL2, PSMC6, EIF2S3, ERRFI1, TSPAN7, CSNK1A1, PAPOLA, AP1M1, BRD2, XPO1, ZRANB1, CCT7, SLC37A2, KPNA4, GATA4, TUBGCP2, ABCF2, TRIP4, PCDH10, EDC4, ACLY, ING1, RAD51, SPRY2, MDH2, FGF13, LRRCC1, TKT, GLCE, EGR1, ATP5F1A, PSMC1, GSN, TOP3B, ACTN1, ATP1B1, ENO1, TRIP12, SLC2A12, PLIN2, PDIA4, GNAI1, RAB6A, STAU1, DDX5, OGT, SAP130, NR2C2, BICC1, UAP1, NET1, RAP1GDS1, KDM3A, SCUBE2, ALAS1, GRB10, POU2F1, KAT7, USP5, UQCRC2, SNX2, CEBPZ, P4HB, PPFIBP1, GPHN, CBX6, SEC23IP, EEF1D, FMR1, NVL, YARS1, XPO7, EEF2, LMBRD1, RUFY1, WAC, PUM1, ACSL1, GFPT1, HOXA1, BMP7, DEPDC1B, PITPNB, GPR107, PGK1, MSX1, PPARA, COPA, SKIC3, WNT2B, VPS45, IK, AMD1
